Paper: PMC8355544
Gene lists read by software from the paper's tables and supplementary files (Rummagene). Names were converted to human gene symbols, whatever the organism studied; row order is not kept.

Column: Table_2.DOCX-0-Unnamed_1
Caption: focal adhesion, cell-substrate junctions, and extracellular matrix organization, signaling pathways, apoptosis, inflammation, UPR etc. (**Supplementary Table 2**)  Mis-spliced genes affected by PRPF31 mutations  Click here for additional data file
Genes (88): ABCA4 ACADVL ADD1 AGA ANK3 AP5S1 APP ARFGAP1 ARL6 ATG5 BBS1 BBS4 BBS5 BBS7 BBS9 BMP4 CLN3 CLN5 CNOT3 CPSF1 CUL7 CXXC1 DCTN1 DDR1 DDX39B DDX5 DNAJC10 DYNC2H1 FANCA FGFR1 FKBP14 FKBP7 FSCN2 GNAT1 IFT122 IFT27 IFT80 IFT88 IL4I1 ITM2C LAMP2 LDLR LSM2 LYN NAGA ODF2 OS9 P4HA2 PDE6A PDE6B PDGFC PKD2 PRKCSH PRPF19 PRPF3 PRPF31 PRPF4 PRPF8 PTGS1 PTPN13 RAB15 RDH5 RHO ROM1 RPGR RPGRIP1L RPTOR SAG SART1 SEC31A SEC61A2 SEC62 SF1 SNAP23 SORBS1 STX3 STXBP2 SUMF2 SYT7 SYVN1 TIAL1 TNFRSF10B TOR2A U2AF1L4 UGGT1 USP4 UTRN VPS33B
